Source: Rummagene, which extracts columns of genes from supplementary tables. Genes are given as human symbols even where the study used another organism, and not in the table's order.

Genes (34): SETDB2, TWIST1, KDM4D, KDM1A, KDM3A, VAMP4, VIM, EPCAM, EZH2, SETDB1, SQSTM1, ZEB1, GAPDH, EHMT2, SUV39H1, SNAI1, EHMT1, SUV39H2, EZH1, KDM4B, CDK4, KDM7A, WIPI1, MAP1LC3B, KDM1B, ZEB2, MYC, NUCLEOLIN, SNAI2, KDM3B, CDH1, KDM4A, KDM4C, GADD45A
Column: MOL2-17-2275-s001.docx-0-Gene
Caption: subjected to 40 amplification cycles of PCR (QuantStudio™ 3 Real‐Time PCR System). See Table **S1**  Fig. S1. Correlation between G9a and Myc expression in hepatocellular carcinoma (HCC)‐patient‐derived xenografts (PDXs). Fig. S2. Myc interacts with G9a in hepatocellular carcinoma (HCC). Fig. S3. Inhibition of G9a in liver cell lines. Fig. S4. Dose–response curves of hepatocellular carcinoma (HCC)‐patient‐derived xenograft organoids (PDXOs) and cell lines to a panel of eight anti‐cancer drugs. Fig. S5. UNC0642 and dinaciclib promote autophagic cell death in hepatocellular carcinoma (HCC). Table S1. List of primer sequences. Table S2. Quadratic phenotypic optimisation platform (QPOP) combination design using orthogonal array composite design (OACD) consisting of 91 combinations. Table S3. Concentrations of eight drugs used for quadratic phenotypic optimisation platform (QPOP) analyses in five hepatocellular carcinoma (HCC)‐patient‐derived xenograft organoid (PDXO) lines and three HCC cell lines. Table S4. Parameter estimates and significance of quadratic phenotypic optimisation platform (QPOP) analyses on five hepatocellular carcinoma (HCC)‐patient‐derived xenograft organoid (PDXO) lines and three HCC cell lines. Table S5. Top‐ranked two‐drug combinations in G9aHi/MycHi PDXO‐8 and PDXO‐12  Click here for additional data file

Paper: PMC10620125
